Paper: PMC3783431
Source: Rummagene, which extracts columns of genes from supplementary tables. Genes are given as human symbols even where the study used another organism, and not in the table's order.

Column: pone.0075553.s007.xls-HT_Correlations_Field_Study-Table_S3
Caption: hormones and the gene expression and this data is provided in the supporting information (**Table S3**)  Expanded significant Spearman correlation analysis between gene expression data and defined phenotypic endpoints or other differentially regulated transcripts.(XLS)  Click here for additional data file
Genes (33): ACTB AHR AR CYP19A1 CYP3A4 ESR1 ESR2 GAPDH HSD11B2 HSD17B1 HSP90AA1 HSP90AB1 HSPA1A IGFBP1 IGFBP2 IGFBP5 MCAT MRPS28 NR1H4 NR1I2 NR3C2 PPARA PPARD PPARG SHBG SLC2A1 SLC2A4 STAR THRA THRB VEGFA ZP2 ZP3

Column: pone.0075553.s007.xls-HT_Correlations_Field_Study-Unnamed_1
Genes (28): ACTB AHR AR CYP19A1 CYP3A4 ESR1 ESR2 GAPDH HSD11B2 HSD17B1 HSP90AA1 HSP90AB1 HSPA1A IGFBP2 MCAT MRPS28 NR1H4 PPARA PPARD SHBG SLC2A1 SLC2A4 STAR THRA THRB VEGFA ZP2 ZP3
